Paper: PMC5561793
Gene lists read by software from the paper's tables and supplementary files (Rummagene). Names were converted to human gene symbols, whatever the organism studied; row order is not kept.

Column: mmr-16-02-1278.nxml--Gene
Caption: direction, biological processes and P-values of several representative differentially expressed genes are listed in **Table IV**  Differentially expressed genes in the IVM, IVM-anti and in vivo groupsGene symbolMAT2ACOMTZNF335PER1FOXO3STK4NPHP4B, IVM-anti group vs. IVM groupCCNE1CCNG1IL4I1ATP8C, IVM-anti group vs. in vivo groupDUSP4LRG1ATP5JCOX6B
Genes (8): MAT2A, GAPDH, CCNG1, FOXP3, STK4, IL4I1, PER1, COMT

Column: mmr-16-02-1278.nxml--A_IVM_group_vs
Genes (15): LRG1, CCNG1, ATP5PF, STK4, NPHP4, CCNE1, DUSP4, IL4I1, FOXO3, COX6B1, COMT, MAT2A, MT-ATP8, PER1, ZNF335
